Gene lists read by software from the paper's tables and supplementary files (Rummagene). Names were converted to human gene symbols, whatever the organism studied; row order is not kept.

Genes (14): KRT7, CD163, CD99, KIT, NCAM1, TLE1, ENO2, SMN1, BCL2, HDAC2, GLI1, CD68, CD274, MME
Column: 12957_2024_3534_MOESM1_ESM.docx-0-Unnamed_0

Genes (18): PECAM1, TFE3, PDGFRA, PMEL, SOX10, CDKN2A, STAT6, TTF1, SSTR2, CDX2, WT1, CD34, ALK, ERBB2, SDHB, ERG, ANO1, GFAP
Column: 12957_2024_3534_MOESM1_ESM.docx-1-Unnamed_0

Paper: PMC11437991
